Source: Rummagene, which extracts columns of genes from supplementary tables. Genes are given as human symbols even where the study used another organism, and not in the table's order.

Genes (39): AGTRAP ALG10B ATP6V1E2 B3GALT4 BATF CAND2 CECR2 CHST4 EFHD2 EPCAM HABP2 HIP1 HOXA3 HOXA4 HOXA5 HOXA6 HOXA7 HOXB7 IBSP IFFO2 IGF1 IL20RA LRIF1 LTBP4 MAGEF1 MSI2 NPR3 RND2 SKAP2 SLC37A1 SLC39A10 SLC46A3 TIMP2 TMEM92 TRPV2 XKRX ZNF132 ZNF502 ZNF518B
Column: 41598_2022_15058_MOESM5_ESM.xlsx-Sheet1-gene
Caption: molecular characterise it in more detail. The top 38 DMRs encompasses a total of 21**4**  Supplementary Information 5

Paper: PMC9262906
